Paper: PMC11187094 (part 5 of 8)
Gene lists read by software from the paper's tables and supplementary files (Rummagene). Names were converted to human gene symbols, whatever the organism studied; row order is not kept.

Column: Table_3.xlsx-HNSCC_CAFs-gene
Genes (782): A2M, ABCA6, ABCA8, ABCC9, ABI3BP, ACAP1, ACP5, ACTA2, ACTB, ACTN1, ACTN4, ADAM12, ADAMTS1, ADAMTS2, ADAMTS4, ADAMTS9, ADAP2, ADCY3, ADD3, ADGRA2, ADGRF5, ADIRF, ADISSP, ADM, AEBP1, AGT, AKAP12, AKR1B1, AKR1C1, AKR1C3, ALOX5AP, ANGPT2, ANGPTL1, ANGPTL2, ANK2, ANO1, ANTXR1, ANXA1, AOC3, AOPEP, AP2S1, APCDD1, APOD, APOLD1, ARF4, ARF6, ARHGAP15, ARHGAP29, ARHGDIB, ARHGEF17, ARID5A, ARL4C, ARL6IP5, ARPC1A, ARPC3, ARPC5, ASAH1, ATF3, ATOX1, ATP5F1E, ATP6V0E1, AVPR1A, B3GNT2, B4GALT1, BAG3, BASP1, BATF, BBX, BCAM, BCL2A1, BICC1, BIRC3, BOC, BPGM, BTG1, BTG2, C11orf96, C12orf75, C1QTNF1, C1R, C1S, C1orf21, C1orf54, C3, CALD1, CALM1, CALM2, CAMK2N1, CAPG, CAPZB, CARD16, CAV1, CAV2, CAVIN3, CBX6, CCDC102B, CCDC3, CCDC80, CCL11, CCL19, CCL2, CCL26, CCL4, CCL5, CCN1, CCN4, CCN5, CCNL1, CD2, CD247, CD27, CD34, CD37, CD3D, CD3E, CD3G, CD44, CD48, CD52, CD53, CD59, CD69, CD7, CD74, CD82, CD99, CDC42EP1, CDC42SE2, CDH11, CDH6, CDKN1A, CEBPB, CEBPD, CERCAM, CFD, CFH, CFL1, CHCHD10, CHD1, CHN1, CHRDL1, CHURC1, CILP, CKAP4, CLEC11A, CLMN, CLMP, CLU, CMTM3, CNN1, CNN2, COL10A1, COL11A1, COL12A1, COL14A1, COL16A1, COL18A1, COL1A1, COL1A2, COL3A1, COL4A1, COL4A2, COL5A1, COL5A2, COL5A3, COL6A1, COL6A2, COL6A3, COL7A1, COL8A1, COLEC12, COMP, COPZ2, CORO1A, COTL1, COX4I2, COX7A1, COXFA4L2, CPE, CPM, CPXM2, CRABP2, CREB3L1, CREG1, CREM, CRIP1, CRIP2, CRISPLD2, CRYAB, CSPG4, CSRNP1, CSRP1, CST3, CST7, CTHRC1, CTSB, CTSH, CTSK, CTSW, CXCL1, CXCL12, CXCL14, CXCL2, CXCL6, CXCL8, CXCR4, CXCR6, CYB5R3, CYBRD1, CYGB, CYP1B1, CYRIB, CYSTM1, CYTIP, DCLK1, DCN, DDAH2, DDX5, DEPP1, DHRS3, DIO2, DKK3, DLC1, DMD, DMPK, DNAJA1, DNAJB1, DNAJB4, DPT, DPYSL3, DSTN, DUSP1, DUSP2, DUSP4, DYNLT1, EBF1, ECE1, ECM2, EDNRA, EFEMP1, EFHD1, EGFL6, EGFLAM, EGR1, EGR2, EGR3, EHD2, EIF4A3, EIF4EBP1, ELN, EMILIN1, EMP1, EMP3, ENPEP, EPAS1, EPHX1, EPS8, ERRFI1, ESAM, EVA1A, EZR, FABP5, FADS3, FAM13C, FAM162B, FAP, FBLN1, FBLN2, FBLN5, FBN1, FCGRT, FGF7, FGFR1, FHL1, FILIP1L, FKBP10, FKBP11, FLNA, FMNL1, FMO3, FN1, FNBP1, FNDC1, FOS, FOSB, FOXS1, FRMD6, FRZB, FSCN1, FTH1, FTL, FXYD1, FXYD5, FYB1, FYN, FZD1, G3BP2, GADD45A, GADD45B, GAPDH, GAS1, GAS6, GASK1B, GBP2, GEM, GJA1, GJA4, GJC1, GMFG, GNG2, GNLY, GOLM1, GPC3, GPM6B, GPNMB, GPR183, GPR4, GPRC5A, GPX3, GPX8, GRAMD1A, GREM1, GRK5, GSN, GUCY1A1, GUCY1A2, GUCY1B1, GYPC, GZMA, GZMB, GZMH, H2AJ, HCLS1, HCST, HDLBP, HES4, HEYL, HIGD1B, HLA-A, HLA-B, HLA-C, HLA-DPA1, HLA-DPB1, HLA-DQA1, HLA-DQB1, HLA-DRA, HLA-DRB1, HLA-E, HLA-F, HMGB2, HOPX, HSP90AB1, HSPB1, HSPB2, HSPB6, HSPG2, HSPH1, HTRA1, HTRA3, ICOS, ID1, ID2, ID4, IDS, IER2, IER3, IFITM1, IFITM2, IFITM3, IGF1, IGF2, IGFBP2, IGFBP4, IGFBP5, IGFBP6, IGFBP7, IL11, IL1R1, IL24, IL2RA, IL2RB, IL2RG, IL32, IL6, IL7R, INAFM1, INHBA, IRAG1, IRF1, ISG15, ISG20, ISLR, ISYNA1, ITGA1, ITGA11, ITGA7, ITGB1, ITGB5, ITGBL1, ITIH5, ITM2A, ITM2B, JAG1, JPT1, JUN, JUNB, KCNE4, KCNJ8, KCNMB1, KCNS3, KDELR2, KDELR3, KDM6B, KIAA0040, KIAA0930, KLF10, KLF2, KLF4, KRT18, LAG3, LAMA4, LAMA5, LAPTM5, LBH, LCK, LCP1, LDLRAD4, LEPR, LEPROTL1, LGALS1, LGALS3BP, LGI4, LHFPL6, LIMA1, LITAF, LMNA, LMOD1, LOX, LOXL1, LOXL2, LPP, LRP1, LRRC15, LRRC17, LRRC32, LRRN4CL, LSAMP, LSP1, LTB, LTBP2, LTBP4, LUM, LURAP1L, LY6E, LYPD1, MAFB, MAP1B, MAP3K7CL, MARCKS, MCAM, MCL1, MDK, MEDAG, MEF2C, MEGF6, MFAP2, MFAP4, MFAP5, MFGE8, MGLL, MGP, MGST1, MGST3, MMP1, MMP11, MMP14, MMP2, MMP23B, MMP3, MOCS1, MRC2, MRGPRF, MT1F, MTHFD2, MXRA5, MXRA8, MYADM, MYC, MYDGF, MYH11, MYH9, MYL6, MYL9, MYLK, MYO1B, NBL1, NCK2, NCOR2, NDRG2, NDUFB1, NDUFC2, NEURL1B, NFASC, NFATC1, NFIA, NFIB, NFIX, NFKB1, NFKBIA, NFKBIZ, NICOL1, NINJ1, NKD2, NKG7, NME4, NNMT, NOTCH3, NOVA1, NPC2, NPDC1, NR2F2, NR4A1, NR4A2, NREP, NTM, NTN4, NTRK2, OAF, OAZ2, OGN, OLFML2A, OLFML3, OST4, OSTC, PAM, PAPPA, PARM1, PDCL3, PDE1A, PDE5A, PDGFA, PDGFD, PDGFRA, PDGFRB, PDGFRL, PDLIM1, PDLIM4, PDLIM7, PDPN, PERP, PFN1, PGAM1, PGF, PHPT1, PI15, PI16, PIM1, PKIG, PKM, PLA2G2A, PLAAT4, PLAC9, PLAUR, PLN, PLPP3, PLPP4, PLTP, PLXDC1, PLXDC2, PMEPA1, PNRC1, PODN, PODNL1, POSTN, PPFIBP1, PPIC, PPP1R12A, PPP1R12B, PPP1R14A, PPP1R15A, PRDM1, PRDX5, PRELID1, PRELP, PRF1, PRG4, PRNP, PROCR, PROS1, PRRX2, PRXL2A, PTGDS, PTGES, PTGIR, PTGIS, PTK2, PTK7, PTMA, PTP4A3, PTPRC, PYCR1, QSOX1, RAB13, RAB31, RABAC1, RAC2, RAI14, RAMP1, RAMP2, RARRES1, RARRES2, RASD1, RASGRP2, RASL12, RBPMS, RCN1, RCN3, REL, REM1, RERG, RGCC, RGS1, RGS16, RGS3, RGS5, RHOF, RHOH, RIN2, RND3, RNF152, ROCK1, RPL28, RRBP1, RSU1, RUNX2, RUNX3, S100A10, S100A11, S100A13, S100A16, S100A6, SAMSN1, SARAF, SAT1, SBDS, SCARA5, SCPEP1, SDC1, SDC2, SEC61B, SEC61G, SELENOP, SELENOW, SERPINB6, SERPINB9, SERPINE1, SERPINE2, SERPINF1, SERPING1, SERPINH1, SERPINI1, SERTAD1, SFRP1, SFRP2, SFRP4, SGCE, SGK1, SH2D2A, SH3BGRL, SH3BGRL3, SLC16A3, SLC25A44, SLC25A5, SLC38A11, SLC43A3, SLC7A5, SLIT3, SLPI, SMOC2, SMYD3, SNCG, SOCS3, SOD2, SOD3, SPARC, SPARCL1, SPHK1, SPOCK2, SPON1, SPSB1, SQSTM1, SRGN, SRPX, SRPX2, SSPN, SSR3, SSR4, SSTR2, STEAP1, STEAP4, STMP1, STOM, SUGCT, SULF1, SULF2, SURF4, SVEP1, SYNE2, SYNGR2, SYNPO2, SYTL2, TACC1, TAGLN, TBX2, TDO2, TENT5C, TFPI, TGFB1I1, TGFBI, TGFBR2, THBD, THBS2, THBS4, TIGIT, TIMP1, TIMP2, TIMP3, TINAGL1, TMEM119, TMEM176A, TMEM176B, TMEM208, TMEM258, TMEM45A, TMEM98, TMSB4X, TNC, TNFAIP2, TNFAIP6, TNFRSF12A, TNFRSF18, TNFRSF1B, TNFRSF4, TNS1, TNXB, TP53I13, TPM1, TPM2, TPM4, TPPP3, TPST1, TRAPPC1, TRIB1, TRPC6, TSC22D3, TSHZ2, TSKU, TSPAN15, TWIST2, TXNIP, UACA, UAP1, UBA2, UCP2, UQCC2, UQCRC1, VAMP8, VASN, VCAN, WFDC1, WIPI1, WNT2, WNT5A, YPEL5, ZBTB20, ZEB2, ZFAND5, ZFP36, ZFP36L1, ZFP36L2, ZNF331, ZNF703

Column: Table_3.xlsx-OV_CAFs-gene
Genes (643): A2M, ABCA1, ABI3BP, ACTA2, ACTB, ADAM12, ADAMTS1, ADAMTS12, ADAMTS4, ADAMTS9, ADH1B, ADIRF, AEBP1, AKAP12, AKR1B1, AKR1C1, ALDH1A1, ALDH2, ALKBH5, ALOX5AP, AMD1, ANGPT2, ANGPTL4, ANTXR1, ANXA1, AOPEP, AP2S1, APOC1, APOD, APOE, ARC, AREG, ARF6, ARHGAP29, ARHGDIB, ARHGEF7, ARID5B, ARL4C, ARL4D, ARPC2, ARPC3, ATF3, ATOX1, ATP1A1, ATP5F1E, ATP5MC2, ATP6V0B, ATP6V0E1, ATP6V1G1, B2M, BABAM2, BAG3, BASP1, BAZ1A, BBLN, BCAT1, BCL2A1, BDKRB1, BGN, BIRC3, BMP2, BPGM, BST2, BTG1, BTG2, C11orf96, C12orf75, C1QA, C1QB, C1R, C1S, C1orf21, C3, C7, CADM1, CALD1, CALM1, CALU, CAMTA2, CAPZB, CAV1, CAV2, CAVIN3, CCDC71L, CCDC80, CCL2, CCL3, CCL4, CCL5, CCN1, CCN2, CCN5, CCNH, CCNL1, CD151, CD2, CD37, CD3D, CD52, CD53, CD7, CD74, CD82, CD83, CD9, CD99, CDC42EP3, CDKN2A, CEBPB, CEBPD, CENPW, CERCAM, CFD, CFLAR, CHD1, CHN1, CHRDL1, CITED2, CKS1B, CKS2, CLIC1, CLMP, CLU, CMTM3, CNN1, COL10A1, COL11A1, COL12A1, COL14A1, COL18A1, COL1A1, COL1A2, COL3A1, COL4A1, COL4A2, COL5A1, COL5A2, COL6A1, COL6A2, COL6A3, COTL1, COX8A, COXFA4L2, COXFA4L3, CPE, CREB3L1, CREB5, CREG1, CREM, CRIP2, CRISPLD2, CRYAB, CSRNP1, CSRP1, CST3, CSTB, CTHRC1, CTNNAL1, CTSB, CTSC, CTSK, CXCL1, CXCL12, CXCL14, CXCL2, CXCL3, CXCR4, CYB5A, CYBA, CYCS, CYGB, CYP1B1, DCN, DDIT4, DDX21, DDX5, DERL3, DNAJB1, DPP4, DPT, DRAP1, DSEL, DSTN, DUSP1, DUSP10, DUSP2, DUSP4, DUSP5, DYNLRB1, DYNLT1, ECM1, EDNRB, EFEMP1, EGFL6, EGR1, EIF1AX, EIF1B, EIF4A3, ELL2, ELN, ELOB, ELOC, EMP1, ENAH, EPAS1, EPHX1, EPS8, EPSTI1, EREG, ERRFI1, ESAM, EVA1A, EZR, F3, FADS3, FAM241A, FAP, FBLN1, FBLN2, FBLN5, FBXO32, FCER1G, FGF2, FGF7, FGFR1, FHL1, FIBIN, FKBP10, FKBP1A, FN1, FOS, FOSB, FOSL1, FOXO3, FST, FTH1, FTL, FXYD5, GABARAPL1, GADD45B, GADD45G, GAL, GAPDH, GAS6, GEM, GFPT2, GGH, GGT5, GJA1, GJB2, GLUL, GMFG, GNG11, GPC3, GPM6B, GPNMB, GPR183, GPRC5A, GPSM3, GPX3, GRAMD1A, GREM1, GRN, GRPEL1, GSN, H2AJ, H2AZ1, H2AZ2, HAS1, HAS2, HBEGF, HCST, HES1, HIPK2, HLA-A, HLA-B, HLA-C, HLA-DMA, HLA-DPA1, HLA-DPB1, HLA-DQA1, HLA-DQB1, HLA-DRA, HLA-DRB1, HLA-DRB5, HMGA1, HMGB1, HMGB2, HMGN1, HMGN2, HMOX1, HNRNPA0, HNRNPU, HSP90AB1, HSPB1, HSPB6, HSPB8, HTRA1, ID2, ID3, ID4, IER2, IER3, IFI27, IFI6, IFIT1, IFIT3, IGF1, IGF2, IGFBP2, IGFBP3, IGFBP4, IGFBP6, IGFBP7, IL1R1, IL24, IL33R, IL6, IMP3, INSIG1, IRF2BP2, ISCA1, ISG15, ISG20, ISLR, ITGA1, ITGB5, ITM2A, JMJD1C, JUN, JUNB, KCNE4, KDM6B, KIAA1217, KLF4, KLF6, KLF9, KPNA2, KRT18, KRT8, LAMA4, LAPTM5, LBH, LDHA, LGALS1, LGALS3, LHFPL6, LIF, LIMS1, LITAF, LMAN1, LMCD1, LMO4, LOXL1, LOXL2, LPP, LSM4, LUM, LY6E, MACROH2A2, MAFB, MAFF, MAP1B, MAP3K8, MARCKS, MARCKSL1, MCL1, MDK, MEDAG, MEST, MFAP2, MFAP4, MFAP5, MFGE8, MFSD2A, MGLL, MGP, MGST1, MICAL2, MLF2, MME, MMP1, MMP11, MMP13, MMP14, MMP2, MPZL1, MSX1, MT-ND1, MT1A, MT1E, MT1M, MT1X, MT2A, MX1, MXRA8, MYC, MYDGF, MYL12A, MYL6, MYL9, MYLK, MYO10, NAF1, NBL1, NDUFB11, NDUFC2, NEDD4L, NETO1, NFIA, NINJ1, NMB, NNMT, NOLC1, NOP16, NOP53, NOTCH3, NPM1, NR1D1, NR4A1, NR4A2, NRIP1, NRP2, NUCKS1, NUCLEOLIN, OAF, OGN, OMD, OPTN, OST4, OSTC, P4HA2, P4HB, PABPC4, PARP14, PCLAF, PCOLCE, PDGFA, PDGFRL, PDK4, PDLIM1, PDLIM4, PDLIM5, PDPN, PFDN2, PFN1, PGAM1, PID1, PKIG, PLAC9, PLAU, PLAUR, PLIN2, PLIN3, PLK2, PLP2, PLPP3, PLPP4, PLTP, PMAIP1, PMP22, PNP, PNRC1, PODN, PODNL1, POLR1F, POSTN, POU2F2, PPFIBP1, PPIF, PPP1R14A, PPP1R14B, PPP2R5C, PRDM1, PRDX4, PRDX6, PRELP, PRRC2C, PRRX1, PRSS23, PSMB8, PTGDS, PTGS2, PTHLH, PTMS, PTN, PTP4A1, PTTG1, PTX3, RAB13, RAB2A, RAB31, RAB7A, RABAC1, RAI14, RALA, RARRES1, RARRES2, RASD1, RBP1, RCN1, RCN3, RETREG1, RFLNB, RGCC, RGS1, RGS2, RGS3, RGS5, RHOB, RHOC, RND3, RNF145, RNF152, RPS29, RSAD2, RSPO3, RTN4, RUNX1, RYBP, S100A11, S100A13, S100A16, S100A6, SAMSN1, SAT1, SCPEP1, SDC1, SDC2, SEC62, SELENOP, SELENOW, SERBP1, SERF2, SERPINB2, SERPINE1, SERPINF1, SERPING1, SERPINH1, SERTAD1, SFPQ, SFRP1, SFRP2, SFRP4, SGCE, SGK1, SH3BGRL3, SH3GLB1, SLC16A3, SLC25A33, SLC2A3, SLC38A5, SLC7A2, SMAP2, SMOX, SMYD3, SNAI2, SOCS3, SOD3, SOX11, SOX4, SPARC, SPARCL1, SPATS2L, SPHK1, SPP1, SPSB1, SPTBN1, SRGAP1, SRGN, SRPX, SRSF5, STMN1, STOM, SULF1, TACC1, TAGLN, TAP1, TBC1D1, TBX3, TDO2, TFPI, TFPI2, TGFB1, TGFBI, THAP2, THBD, THBS1, THY1, TIMP1, TINAGL1, TIPARP, TM4SF1, TMED10, TMED9, TMEM100, TMEM123, TMEM158, TMEM176A, TMEM176B, TMSB4X, TMT1A, TNIP1, TPBG, TPM1, TPM2, TPST2, TRIB1, TSC22D1, TSC22D2, TSHZ2, TSPO, TUBA1B, TUBA4A, TUBB, TUBB4B, TUBB6, TWIST2, TXLNG, TXN, TXNIP, TYROBP, UAP1, UQCR10, UQCR11, VASN, VCAM1, VEGFA, VGLL4, VKORC1, WNT5A, XBP1, YBX3, YWHAH, ZBTB16, ZFAND5, ZFHX3, ZFP36, ZFP36L1, ZFP36L2, ZNF267, ZNF503, ZNF703

Column: Table_3.xlsx-NPC_CAFs-gene
Genes (1080): A2M, ABCA10, ABCA6, ABCA8, ABHD14A, ABI3BP, ABRACL, ACAP1, ACTA2, ACTB, ACTG1, ACTN1, ACTN4, ACTR2, ACTR3, ADAM12, ADAMTS1, ADAMTS2, ADAMTS4, ADAP2, ADD3, ADH1B, ADIRF, ADISSP, AEBP1, AHNAK, AKAP12, AKR1C3, ALDH1A1, ALDH2, ALDH3A2, ALOX5AP, ANG, ANGPT2, ANGPTL1, ANGPTL2, ANKRD28, ANKRD35, ANKRD44, ANTXR1, ANXA1, ANXA2, ANXA5, AOPEP, AP2M1, AP2S1, APCDD1, APLP2, APOBEC3G, APOD, APOE, APOL2, APP, AR, ARF4, ARHGAP10, ARHGAP15, ARHGAP29, ARHGAP30, ARHGDIB, ARHGEF1, ARID5A, ARID5B, ARL2, ARL4C, ARL6IP5, ARPC1A, ARPC1B, ARPC2, ARPC5, ARRDC3, ASAH1, ASPN, ATOX1, ATP5F1B, ATP5MC2, AURKAIP1, AXL, B2M, B3GNT2, B4GALT1, BACC1, BASP1, BAX, BCAM, BCAR1, BCL11A, BCL11B, BDH2, BEX3, BGN, BICC1, BIRC3, BLVRB, BMP1, BNC2, BOC, BPGM, BPIFA1, BPIFB1, BSG, BST1, BST2, BTG1, BTG2, C11orf96, C12orf75, C16orf89, C1QTNF1, C1QTNF6, C1QTNF7, C1R, C1S, C2, C3, C7, CALD1, CALM1, CALM2, CALU, CAP1, CAPG, CAV1, CAV2, CAVIN1, CAVIN3, CBX6, CCDC102B, CCDC80, CCL4, CCL5, CCN1, CCN2, CCND1, CD151, CD2, CD27, CD302, CD34, CD37, CD3D, CD3E, CD3G, CD44, CD48, CD52, CD53, CD55, CD59, CD63, CD69, CD7, CD74, CD79A, CD79B, CD81, CD82, CD83, CD8A, CD8B, CD9, CD99, CDC42, CDC42BPA, CDC42EP1, CDC42EP4, CDC42SE1, CDC42SE2, CDH11, CDH6, CDKN1A, CDKN1C, CDO1, CEBPD, CELF2, CERCAM, CES1, CFB, CFD, CFH, CFL1, CHCHD10, CHD4, CHIC2, CHMP1B, CHN1, CHPF, CHPT1, CHRDL1, CIB1, CISD1, CKLF, CKS1B, CLEC11A, CLEC2B, CLEC2D, CLIC1, CLMP, CLU, CMC1, CMTM3, CNN2, CNN3, COBLL1, COL10A1, COL11A1, COL12A1, COL14A1, COL15A1, COL18A1, COL1A1, COL1A2, COL27A1, COL3A1, COL4A1, COL4A2, COL5A1, COL5A2, COL5A3, COL6A1, COL6A2, COL6A3, COL8A1, COLEC12, CORO1A, COTL1, COX4I2, COX5B, COX6A1, COX7A1, COX7A2, COX7A2L, COX7B, COX7C, COX8A, COXFA4L2, CP, CPE, CPQ, CPXM1, CRABP2, CREB3L1, CREG1, CREM, CRIP1, CRIP2, CRISPLD2, CRTC3, CRYAB, CSK, CSNK1A1, CSRP1, CSRP2, CST3, CST7, CTHRC1, CTNNB1, CTSA, CTSB, CTSC, CTSF, CTSH, CTSK, CTSL, CTSS, CXCL12, CXCL14, CXCR4, CXXC5, CYB5A, CYBA, CYBRD1, CYC1, CYCS, CYP27A1, CYRIB, CYSTM1, CYTIP, DAB2, DBNDD2, DCN, DDAH2, DDIT4, DEK, DERL3, DHRS3, DIO2, DKK3, DLC1, DNAJB1, DOCK8, DPT, DPYSL3, DSTN, DUSP1, DUSP2, DUSP4, DYNLT1, DYNLT3, EBF1, ECHDC2, ECM1, ECM2, EDNRA, EEF1B2, EFEMP1, EFEMP2, EFHD1, EGFL6, EGFLAM, EGR1, EHD2, EIF4A1, EIF4G2, EIF5A, ELF1, ELN, EMILIN1, EMP1, EMP2, ENO1, ENPEP, ENTPD1, EPAS1, EPHX1, EPS8, EPSTI1, ESAM, ETS1, EVI2A, EVI2B, EVL, EZR, F10, F2R, FAM13C, FAM162B, FAM3C, FAP, FAU, FBLIM1, FBLN1, FBLN2, FBLN5, FBN1, FCGRT, FGF7, FGFR1, FGL2, FHL1, FHL2, FIBIN, FILIP1, FILIP1L, FKBP10, FKBP9, FLNA, FMNL1, FMO1, FMO2, FMOD, FN1, FNBP1, FOS, FOSB, FOSL2, FOXS1, FRMD6, FRZB, FSCN1, FSTL1, FTH1, FTL, FXYD1, FXYD5, FXYD6, FYB1, GADD45A, GADD45B, GAPDH, GAS1, GAS6, GBP1, GBP2, GDF10, GFRA1, GGT5, GIMAP7, GJA4, GJC1, GLT8D2, GLUL, GMFG, GOLM1, GPC3, GPM6B, GPNMB, GPR183, GPSM3, GPX3, GPX4, GPX8, GRAMD1A, GREM1, GRK5, GRN, GSN, GSTM3, GSTM5, GUCY1A1, GUCY1A2, GUCY1B1, GUK1, GZMA, GZMB, GZMH, GZMK, H2AZ1, H3-3B, H4C3, HAPLN3, HCFC1R1, HCLS1, HCST, HDLBP, HES4, HEXB, HEY2, HIC1, HIF1A, HIGD1B, HIGD2A, HLA-C, HLA-DMA, HLA-DMB, HLA-DPA1, HLA-DPB1, HLA-DQA1, HLA-DQB1, HLA-DRA, HLA-DRB1, HLA-DRB5, HMGA1, HMGN2, HOPX, HSD17B11, HSPA5, HSPB1, HSPB2, HSPB6, HSPG2, HTRA1, HTRA3, ICAM3, ID1, ID2, ID3, ID4, IER2, IER3, IFI27, IFI30, IFIT3, IFITM1, IFITM2, IFITM3, IGF1, IGFBP2, IGFBP3, IGFBP4, IGFBP5, IGFBP6, IGFBP7, IKZF1, IL11RA, IL15RA, IL16, IL1R1, IL2RG, IL32, IL33, IL6ST, INAFM1, INHBA, INMT, INPP5D, IRAG1, IRF1, ISG15, ISG20, ISLR, ISYNA1, ITGA1, ITGB1, ITGB2, ITGB5, ITIH5, ITM2A, ITM2B, ITSN2, JAG1, JAK1, JAM2, JUN, JUNB, KANK2, KAZALD1, KCNJ8, KDELR2, KDELR3, KIAA0040, KIAA1217, KIF5B, KLF10, KLF2, KLHDC8B, KLHL23, KNOP1, LAMA4, LAMB2, LAMC1, LAMP1, LAMP5, LAP3, LAPTM4A, LAPTM5, LAT, LBH, LCK, LCP1, LEPR, LEPROT, LEPROTL1, LGALS1, LGALS3, LGALS3BP, LGALS9, LGI4, LHFPL6, LIMA1, LIMD2, LIME1, LMNA, LMOD1, LOXL1, LOXL2, LPP, LRP1, LRRC32, LSP1, LTB, LTBP2, LTBP4, LUM, LURAP1L, LY6E, LYPD1, LYZ, MACF1, MAFB, MAGED2, MAMDC2, MAP1B, MAP3K20, MAP3K7CL, MAP4K4, MAP7D3, MARCKS, MARCKSL1, MCAM, MCL1, MDK, MEF2C, MEIS1, MEST, MFAP2, MFAP4, MFAP5, MFGE8, MGLL, MGP, MGST1, MGST3, MICOS10, MIDN, MIF, MMP11, MMP14, MMP2, MMP23B, MORF4L1, MORF4L2, MPRIP, MPZL1, MRC2, MRGPRF, MRPS6, MS4A1, MT-ND4L, MT-ND5, MTHFD2, MTUS1, MUSTN1, MX1, MXRA5, MXRA8, MYDGF, MYH11, MYH9, MYL12A, MYL6, MYL9, MYLK, MYO1B, MYOC, NBEAL1, NBL1, NCF1, NCOR2, NDRG2, NDUFA12, NDUFA6, NDUFB7, NENF, NET1, NEURL1B, NFE2L2, NFIA, NFIB, NFIX, NICOL1, NKD2, NKG7, NNMT, NOTCH3, NOVA1, NPC2, NPDC1, NR2F1, NR2F2, NR4A1, NR4A2, NREP, NTM, NTRK2, NUDT4, NUPR1, NUTF2, OAF, OAZ1, OAZ2, OCIAD2, ODF2L, OGN, OLFM2, OLFML2A, OLFML2B, OLFML3, OMD, OSR2, OSTC, P2RY10, P3H1, P4HA2, P4HB, PABPC1, PAG1, PALLD, PALM2AKAP2, PAM, PAPOLA, PARM1, PARP14, PCOLCE, PDCD4, PDGFA, PDGFRA, PDGFRB, PDGFRL, PDIA6, PDLIM1, PDLIM3, PDLIM4, PDPN, PEAK1, PELO, PERP, PFN1, PGF, PGRMC1, PHGDH, PHLDA1, PHLDA2, PHLDA3, PHLDB2, PI16, PID1, PKIG, PKM, PLA2G2A, PLAAT4, PLAC9, PLAGL1, PLAU, PLAUR, PLBD1, PLCE1, PLD3, PLEKHH2, PLIN3, PLN, PLPP1, PLPP3, PLS3, PLSCR4, PLTP, PLXDC1, PLXDC2, PMEPA1, PMP22, PNISR, PNRC1, PODN, POLR2L, POMP, POSTN, PPFIBP1, PPIB, PPIC, PPP1CB, PPP1CC, PPP1R12A, PPP1R12B, PPP1R14A, PPP1R15A, PPP2R5C, PRCP, PRDM1, PRDX4, PRELID1, PRELP, PRH1, PRH2, PRKG1, PRNP, PROCR, PROS1, PRR4, PRRX1, PRSS23, PRXL2A, PSAP, PSIP1, PSMB5, PSMB9, PSMD7, PTEN, PTGDS, PTGFR, PTGIR, PTHLH, PTK2, PTK7, PTMA, PTN, PTP4A3, PTPN6, PTPN7, PTPRC, PTTG1IP, PXDN, PYHIN1, RAB13, RAB2A, RAB31, RABAC1, RAC2, RAI2, RAMP2, RARRES1, RARRES2, RASD1, RASL12, RASSF5, RBPMS, RCN1, RCN3, RCSD1, REEP3, REL, RELL1, RERG, RESF1, REXO2, RGCC, RGS1, RGS16, RGS2, RGS3, RGS5, RHOBTB3, RHOC, RHOF, RHOH, RIN2, RIPOR2, RNASE4, RNASET2, RND3, RNF149, RNF152, RNF187, RNF213, ROCK1, ROCK2, RPL11, RPL13A, RPL17, RPL18, RPL18A, RPL19, RPL21, RPL22, RPL23, RPL23A, RPL24, RPL27, RPL27A, RPL28, RPL30, RPL31, RPL32, RPL34, RPL35A, RPL36, RPL36A, RPL37, RPL37A, RPL38, RPL39, RPL4, RPL41, RPL9, RPLP1, RPLP2, RPS11, RPS12, RPS15, RPS15A, RPS16, RPS17, RPS18, RPS19, RPS2, RPS20, RPS21, RPS23, RPS25, RPS26, RPS27, RPS27A, RPS28, RPS29, RPS3, RPS3A, RPS6, RPS7, RPS8, RPSA, RRBP1, RSU1, RTN4, RUNX1, RUNX3, S100A10, S100A11, S100A13, S100A16, S100A4, S100A6, SAMSN1, SARAF, SAT1, SCARA5, SCARB2, SCPEP1, SDC1, SDC2, SEC61G, SEC62, SECTM1, SELENOM, SELENOP, SELENOW, SELL, SEPTIN1, SEPTIN11, SEPTIN4, SEPTIN6, SEPTIN7, SERF2, SERPINA3, SERPINE2, SERPINF1, SERPING1, SERPINH1, SERPINI1, SERTAD1, SET, SFRP1, SFRP2, SGCB, SGCE, SGIP1, SH3BGRL, SH3BGRL3, SH3BP5, SH3GLB1, SIAH2, SKP1, SLC16A3, SLC16A4, SLC25A5, SLC25A6, SLC2A3, SLC38A11, SLC44A1, SLIT3, SLPI, SMAP2, SMARCA2, SMIM14, SMIM3, SMOC2, SMTN, SNAI2, SOCS3, SOD2, SOD3, SOX4, SPARC, SPARCL1, SPECC1, SPHK1, SPON2, SPTBN1, SPTSSA, SQSTM1, SRGN, SRPX, SRPX2, SRSF5, SSPN, SSR3, STAT1, STAT2, STATH, STEAP1, STEAP2, STEAP4, STK17A, STK17B, STK4, STOM, SULF1, SULF2, SULT1A1, SVEP1, SVIL, SYNE2, SYNGR2, SYNPO2, TACC1, TAGAP, TAGLN, TAP1, TAX1BP3, TBC1D10C, TBX2, TCEAL9, TCF12, TCF4, TCIM, TDO2, TFPI, TGFB1I1, TGFB3, TGFBI, TGFBR3, TGIF1, THBS2, THY1, TIMP1, TIMP2, TIMP3, TINAGL1, TLN1, TMED9, TMEM100, TMEM176A, TMEM176B, TMEM45A, TMEM9, TMEM98, TMSB10, TMSB4X, TMT1A, TNFAIP2, TNFAIP3, TNFAIP6, TNFAIP8, TNFRSF12A, TNFRSF21, TNFRSF6B, TNFSF10, TNFSF13B, TNIP1, TNS1, TNXB, TP53I13, TPBG, TPI1, TPM1, TPM2, TPM3, TPM4, TPPP3, TPST1, TRAF3IP3, TRPC6, TSC22D1, TSC22D3, TSHZ2, TSPAN4, TSPAN8, TSPAN9, TSTD1, TTC3, TUBA4A, TWIST2, TXNIP, TYMP, UACA, UBA2, UBA52, UBE2E1, UCP2, UNC5B, USP53, UTRN, VAMP5, VAMP8, VASP, VCAM1, VCAN, VCL, VDAC1, VGLL4, VIM, VIT, VKORC1, VMP1, VSIR, WARS1, WDR1, WFDC1, WIPI1, WNT5A, WSB1, WWTR1, YBX1, YPEL5, YWHAQ, YWHAZ, ZEB2, ZFHX3, ZFP36, ZFP36L1, ZFP36L2, ZNF331

Column: Table_3.xlsx-CC_CAFs-gene
Genes (298): ABCC9, ABHD2, ACTG1, ADAMTS2, ADCY3, ADGRF5, ADIRF, ADISSP, AEBP1, AFAP1L2, ANGPT2, ANKRD29, APOD, APOLD1, ARHGAP42, ARID5A, ARPC5, ASPN, B2M, B3GNT2, BCAM, BST2, BTF3, C1QTNF1, C1R, C1S, C3, CALD1, CALR, CAVIN2, CCDC102B, CCDC80, CCL11, CCL5, CD74, CDH6, CDH8, CFD, CGNL1, CHN1, CKB, CLMN, COBLL1, COL14A1, COL15A1, COL18A1, COL1A1, COL1A2, COL3A1, COL4A1, COL4A2, COL5A2, COL6A1, COL6A2, COL6A3, COL8A1, COX4I2, COXFA4L2, COXFA4L3, CPE, CPM, CRIP1, CRIP2, CTSC, CXCL14, CYBA, CYP1B1, CYP26B1, CYP7B1, DCN, DIO2, DOCK8, EBF1, ECRG4, EGFL6, EMP1, EPAS1, EPS8, EPSTI1, ESAM, ETS1, FAM13C, FAM162B, FBLN1, FBLN2, FGF7, FGFR1, FILIP1L, FLT1, FN1, FOXP1, FRMD3, FRMD6, FRZB, FTH1, GBP1, GBP4, GBP5, GBP6, GJA1, GJA4, GJC1, GUCY1A1, GUCY1A2, GUCY1B1, HES4, HEY2, HHIP, HIGD1B, HLA-A, HLA-B, HLA-C, HLA-E, HLA-F, HOPX, HSP90B1, HSPB2, HTR1F, ID4, IDO1, IFI27, IFI35, IFI44L, IFI6, IFIT3, IGFBP2, IGFBP6, IL1RAP, IL32, ISG15, ISYNA1, ITGA1, ITGA3, ITGA7, ITGA8, ITGAV, ITGB1, ITM2B, JAG1, KCNJ8, KIF26B, KLF6, KLK1, LAMA3, LAMA4, LAP3, LBH, LGI4, LHFPL6, LUM, LURAP1L, LZTS1, MAP1B, MCAM, MEF2C, MFAP4, MFGE8, MGAT5, MGLL, MNDA, MPRIP, MPZL1, MRTFB, MT-ND4, MYH11, MYH9, MYL9, MYLK, MYO1B, MZT2A, NACA, NCF2, NCOA7, NEURL1B, NOTCH3, NOVA1, NPM1, NR2F1, NRARP, NRG1, NRP2, PALLD, PARM1, PARP14, PAWR, PDE1A, PDE3A, PDGFA, PDGFRA, PDGFRB, PI15, PLCE1, PLXDC1, PMEPA1, POLR2L, POSTN, PPA1, PPFIBP1, PPP1R12A, PPP1R12B, PPP1R14A, PPP2R2C, PSMB9, PSME1, PSME2, PTCH1, PTGDS, PTK2, PTP4A3, PTPRC, RACK1, RASAL2, RASGRP2, RASL11A, RASL12, RFTN1, RGS5, RNF152, RNF213, RPL10A, RPL11, RPL12, RPL13, RPL13A, RPL14, RPL15, RPL22, RPL24, RPL26, RPL3, RPL5, RPL6, RPL7, RPL9, RPS18, RPS23, RPS24, RPS27A, RPS3, RPS3A, RPS4X, RPS6, RPS8, RRAD, RRBP1, RSAD2, S100A3, S100A4, S100A6, SAMHD1, SEPTIN4, SEPTIN7, SERPING1, SERPINI1, SFRP1, SFRP2, SFRP4, SLC38A11, SLCO3A1, SLFN5, SLIT3, SMOC2, SNAI2, SORT1, SPARC, SPECC1, SPON1, SPTSSB, STAT1, STEAP4, STOM, SULF1, TAP1, TAPBP, TESC, TGFBR2, TGM2, THY1, TINAGL1, TMEM50A, TNC, TPM1, TPM2, TRPC6, TSPAN12, TUBB2A, TYMP, TYROBP, UBA2, UBD, UTRN, VCAM1, WARS1, WDFY1, WNT6, XAF1, ZEB2, ZFHX3
